Gene lists read by software from the paper's tables and supplementary files (Rummagene). Names were converted to human gene symbols, whatever the organism studied; row order is not kept.

Genes (16): CP CYB561 FECH FRRS1 FTMT HAMP HEPH HFE HJV IREB2 LTF SLC11A2 SLC40A1 TF TFR2 TFRC
Column: v1.xml-Table_1-Symbol

Paper: PMC3968945
